Paper: PMC10929837
Source: Rummagene, which extracts columns of genes from supplementary tables. Genes are given as human symbols even where the study used another organism, and not in the table's order.

Column: aging-16-205564-s002.pdf-1-Gene
Genes (9): CFB, IL7R, JAK2, NOD2, RTEL1, SLC22A5, STMN3, TLR2, ZC3H12A

Column: aging-16-205564-s002.pdf-1-ENSEMBL
Genes (6): IL7R, JAK2, NOD2, RTEL1, STMN3, ZC3H12A
